Paper: PMC6752278
Gene lists read by software from the paper's tables and supplementary files (Rummagene). Names were converted to human gene symbols, whatever the organism studied; row order is not kept.

Column: 41436_2018_337_MOESM9_ESM.xlsx-Sheet_1-Unnamed_0; 41436_2018_337_MOESM10_ESM.xlsx-Sheet_1-Unnamed_0; 41436_2018_337_MOESM8_ESM.xlsx-List_of_variants-Gene; 41436_2018_337_MOESM7_ESM.xlsx-Sheet_1-Unnamed_0
Caption: 11 analyzed genes (Fig. 2f–j, Fig. 3g–l). All diplotype frequencies are listed in Table **S5**  Supplementary Table S5
Genes (11): UGT1A1 CYP2D6 DPYD CYP2C19 SLCO1B1 TPMT CYP3A5 CYP4F2 VKORC1 CYP2C9 IFNL3
